Source: Rummagene, which extracts columns of genes from supplementary tables. Genes are given as human symbols even where the study used another organism, and not in the table's order.

Genes (6): CACNA1A CACNA1B CACNA1E FUT1 OCA2 WHRN
Column: ajas-19-0175.nxml--Population
Caption: The values of FST and D for each test population pair are summarized in **Table 4**  Pair-wise estimates of breed differentiation (FST) (below the diagonal) and genetic distance (D) (above the diagonal) between each pair of the eight duck populationsGBTBIBIIBIIIGWTWIHP

Paper: PMC7206370
